Paper: PMC13540116
Gene lists read by software from the paper's tables and supplementary files (Rummagene). Names were converted to human gene symbols, whatever the organism studied; row order is not kept.

Column: v1.xml-Table_1-Gene
Genes (10): CLDN2 CLDN1 CLDN23 CLDN15 CLDN12 CLDN4 CLDN11 CLDN7 CLDN5 CLDN18
